Paper: PMC6726706
Source: Rummagene, which extracts columns of genes from supplementary tables. Genes are given as human symbols even where the study used another organism, and not in the table's order.

Column: CAS-110-2856.nxml--Unnamed_0
Genes (7): ALOX12 ALOX15 ALOX5 BCL2 FOXO1 MT-CO1 MT-CO2
